Source: Rummagene, which extracts columns of genes from supplementary tables. Genes are given as human symbols even where the study used another organism, and not in the table's order.

Genes (7): AHSA1 CCAR1 MRE11 PLK1 PPP2R1A PRDX3 WASF2
Column: v1.xml-Table_1-Protein_Hits

Paper: PMC3174226
